Paper: PMC7922554
Gene lists read by software from the paper's tables and supplementary files (Rummagene). Names were converted to human gene symbols, whatever the organism studied; row order is not kept.

Column: cells-10-00202.nxml--Name
Genes (10): GAPDH, GLS, GLS2, MTOR, PDK1, PDK2, PDK3, PDK4, PRKAA1, PRKAA2
